Source: Rummagene, which extracts columns of genes from supplementary tables. Genes are given as human symbols even where the study used another organism, and not in the table's order.

Genes (11): CDKN2A, TP53, NRAS, CDKN2B, RB1, NF2, ATM, TSC1, KDR, PIK3CA, TET2
Column: dgae271.nxml-Table_2-Gene

Paper: PMC11479701
